Source: Rummagene, which extracts columns of genes from supplementary tables. Genes are given as human symbols even where the study used another organism, and not in the table's order.

Genes (14): ACAA2, ACOT2, ACOT8, ACSL1, AGPAT1, AKR1A1, AKT3, CEL, CYP3A7-CYP3A51P, HMGCL, NPC2, NR1H3, PLA2G4B, SPTLC1
Column: Table_1.xls-Table_1-Unnamed_1
Caption: gene set enrichment analysis (ssGSEA) algorithm (15). The reference pathway file is shown in **Table S1**  Click here for additional data file

Genes (20): ACOT2, ACOT7, ACSL3, ADCY1, AGPAT1, AGPAT2, CAMKK2, CEPT1, CERS1, CETP, CPT1C, CYP46A1, EBP, ECI2, HMGCS1, LPCAT3, PLAAT3, PTGES3, SORBS1, UGT2B11
Column: Table_1.xls-Table_1-Unnamed_2
Caption: gene set enrichment analysis (ssGSEA) algorithm (15). The reference pathway file is shown in **Table S1**  Click here for additional data file

Genes (18): ACOT4, ACOT7, ACSL4, ADCY2, ADH1A, AGPAT2, CEL, CEPT1, CPT1A, CYP2R1, HMGCS2, NEU3, PLA2G4E, PLAAT3, PPARGC1A, SLC27A5, STARD3, UGT2A1
Column: Table_1.xls-Table_1-Unnamed_3
Caption: gene set enrichment analysis (ssGSEA) algorithm (15). The reference pathway file is shown in **Table S1**  Click here for additional data file

Genes (18): ACAT1, ADH1B, AKR1C4, CDS1, CEL, CGA, CHUK, CPT1B, CYP24A1, CYP4F8, DEGS2, FASN, HACD2, OSBPL5, PLB1, PLD4, SLC27A4, THEM4
Column: Table_1.xls-Table_1-Unnamed_4
Caption: gene set enrichment analysis (ssGSEA) algorithm (15). The reference pathway file is shown in **Table S1**  Click here for additional data file

Genes (20): ACAA1, ACAT2, ACER1, ACOT4, ACSBG1, ADCY3, ADH1C, CLPS, COMT, CPT1C, CPT2, CYP1A2, CYP27B1, CYP2U1, CYP7A1, MGLL, PEMT, PLA2G4E, PLA2G4F, SLC27A2
Column: Table_1.xls-Table_1-Unnamed_5
Caption: gene set enrichment analysis (ssGSEA) algorithm (15). The reference pathway file is shown in **Table S1**  Click here for additional data file

Genes (20): ABCA1, ACSL6, ADCY5, APOA5, CDIPT, CPT1A, CPT1C, CYP1A1, CYP27A1, CYP2C19, CYP51A1, CYP8B1, ECHS1, ENPP6, HADHA, MOGAT1, NEU4, OXCT1, PLA2G2D, PLA2G4E
Column: Table_1.xls-Table_1-Unnamed_6
Caption: gene set enrichment analysis (ssGSEA) algorithm (15). The reference pathway file is shown in **Table S1**  Click here for additional data file

Genes (21): ABCA1, ADH4, CPT1B, CYP1A2, CYP27A1, CYP2C8, DHCR7, EHHADH, FABP1, FADS1, HACD2, HMGCLL1, LYPLA1, MCAT, PLA2G4D, PLAAT3, PLB1, PLIN2, PNLIPRP3, PRXL2B, SGPP2
Column: Table_1.xls-Table_1-Unnamed_7
Caption: gene set enrichment analysis (ssGSEA) algorithm (15). The reference pathway file is shown in **Table S1**  Click here for additional data file

Genes (21): ACAA1, ACACA, ADCY6, ADH5, AGPAT1, AGRP, AMACR, BDH2, CPT1C, CYP1B1, CYP2C9, DHCR24, FABP2, HACD2, HACD4, MBOAT2, PCSK9, PLB1, PLD3, SGMS2, THEM5
Column: Table_1.xls-Table_1-Unnamed_8
Caption: gene set enrichment analysis (ssGSEA) algorithm (15). The reference pathway file is shown in **Table S1**  Click here for additional data file

Genes (21): ACACB, ACOX1, ACSL1, ADCY7, ADH6, AGPAT2, AKT1, BDH1, CERS3, CPT1A, CYP2B6, CYP2E1, CYP3A7, FDFT1, GLYCTK, HADHA, HSD17B4, LDLRAP1, LPCAT4, PLA2G2D, PLA2G2E
Column: Table_1.xls-Table_1-Unnamed_9
Caption: gene set enrichment analysis (ssGSEA) algorithm (15). The reference pathway file is shown in **Table S1**  Click here for additional data file

Genes (21): ACSL3, ACSL5, ADH7, AKT2, ANGPTL3, CPT1B, CYP2C19, CYP2E1, CYP2J2, CYP39A1, GOT2, GPAT4, HADHB, HSD17B12, KDSR, LIPA, MGLL, OXCT2, PLA2G2C, PNPLA6, TMEM86B
Column: Table_1.xls-Table_1-Unnamed_10
Caption: gene set enrichment analysis (ssGSEA) algorithm (15). The reference pathway file is shown in **Table S1**  Click here for additional data file

Genes (19): ACSL1, ACSL4, ADCY8, BAAT, CERS6, CHAT, CPT1A, CPT2, CYP2C8, CYP3A4, DGKK, HACD3, HADH, LSS, MYLIP, NPC1L1, OXSM, PLA2G3, PLA2G4F
Column: Table_1.xls-Table_1-Unnamed_11
Caption: gene set enrichment analysis (ssGSEA) algorithm (15). The reference pathway file is shown in **Table S1**  Click here for additional data file

Genes (20): ACOX1, ACSL3, ADCY9, ALOX15, APOA1, CPT1B, CYP2C9, CYP3A5, CYP7A1, ELOVL2, FASN, GALC, GPAT2, HACD4, NSDHL, OLAH, PLA2G2D, PLA2G2E, PLAAT3, SCP2
Column: Table_1.xls-Table_1-Unnamed_12
Caption: gene set enrichment analysis (ssGSEA) algorithm (15). The reference pathway file is shown in **Table S1**  Click here for additional data file

Genes (20): ACSBG1, ACSBG2, ACSL4, ADORA1, AKR1D1, APOA1, APOA2, CHKA, CPT2, CYP2E1, CYP7A1, CYP8B1, HSD17B7, MBOAT1, MECR, PECR, PLA2G1B, PLA2G4D, PLA2G4F, SGMS1
Column: Table_1.xls-Table_1-Unnamed_13
Caption: gene set enrichment analysis (ssGSEA) algorithm (15). The reference pathway file is shown in **Table S1**  Click here for additional data file

Genes (18): ACSBG1, ACSL6, ADRB1, APOA4, BAAT, CHKB, CYP11A1, CYP27A1, CYP2J2, CYP4A11, DGKA, GBA1, GDPD1, HSD17B12, HSD3B7, MSMO1, PLA2G2A, PLA2G2D
Column: Table_1.xls-Table_1-Unnamed_14
Caption: gene set enrichment analysis (ssGSEA) algorithm (15). The reference pathway file is shown in **Table S1**  Click here for additional data file

Genes (18): ACOX2, ACSL6, ADRB2, APOB, CYP11B1, CYP4A11, DBI, DGKB, ECI1, ELOVL5, GLA, HACD3, LYPLA2, MCAT, PLA2G2E, PLA2G4A, PLA2G4D, SC5D
Column: Table_1.xls-Table_1-Unnamed_15
Caption: gene set enrichment analysis (ssGSEA) algorithm (15). The reference pathway file is shown in **Table S1**  Click here for additional data file

Genes (19): ACAA1, ADRB3, APOC1, CH25H, CYP11B2, DGKG, ECHS1, EHHADH, ELOVL2, EPHX2, GLB1, MOGAT3, MTOR, PLA2G2C, PLA2G2E, PLA2G5, PLD4, SCD, SOAT1
Column: Table_1.xls-Table_1-Unnamed_16
Caption: gene set enrichment analysis (ssGSEA) algorithm (15). The reference pathway file is shown in **Table S1**  Click here for additional data file

Genes (19): ACAT2, ACOT1, ADCY4, ALOX12, APOC2, CERS2, CYP17A1, CYP7B1, DGKH, EHHADH, FABP4, G6PC1, HADHA, PAFAH1B1, PLA2G2C, PLA2G2F, PLA2G4E, PPT1, SQLE
Column: Table_1.xls-Table_1-Unnamed_17
Caption: gene set enrichment analysis (ssGSEA) algorithm (15). The reference pathway file is shown in **Table S1**  Click here for additional data file

Genes (17): ACACB, AKT1, ALDH2, ALOX5, APOC3, CYP19A1, DGKQ, ELOVL5, ELOVL6, ENPP7, FABP1, HADHB, MBOAT2, PLA2G12A, PLA2G2C, PLA2G3, TM7SF2
Column: Table_1.xls-Table_1-Unnamed_18
Caption: gene set enrichment analysis (ssGSEA) algorithm (15). The reference pathway file is shown in **Table S1**  Click here for additional data file

Genes (18): ACER2, ACOT1, ACOX3, ACSL1, AKT2, ALOX12B, APOE, CYP21A2, FABP2, GPAT4, HADH, IKBKB, MTTP, PAFAH1B2, PLA2G1B, PLPP4, SCD5, SOAT2
Column: Table_1.xls-Table_1-Unnamed_19
Caption: gene set enrichment analysis (ssGSEA) algorithm (15). The reference pathway file is shown in **Table S1**  Click here for additional data file

Genes (17): ACACA, ACOX3, ACSL3, AKR1C1, ALDH2, ALOX15, APOH, ARSA, DGKK, ELOVL1, FABP3, FABP4, IRS1, PAFAH1B3, PLA2G2A, PLA2G3, PLA2G6
Column: Table_1.xls-Table_1-Unnamed_20
Caption: gene set enrichment analysis (ssGSEA) algorithm (15). The reference pathway file is shown in **Table S1**  Click here for additional data file

Genes (17): ACADL, ACSL4, AKR1C2, ALDH1B1, ALOX15B, ASAH1, ELOVL4, FABP5, GNAI1, GPAT2, HACD1, JAK2, LCAT, PAFAH2, PLA2G10, PLA2G1B, PLA2G4A
Column: Table_1.xls-Table_1-Unnamed_21
Caption: gene set enrichment analysis (ssGSEA) algorithm (15). The reference pathway file is shown in **Table S1**  Click here for additional data file

Genes (17): ACADM, ALDH1B1, ALDH9A1, ELOVL6, ENPP2, FABP6, FADS2, GNAI2, LDLR, LEP, LRTOMT, NEU1, PLA2G12B, PLA2G2A, PLA2G4F, PLA2G5, PLB1
Column: Table_1.xls-Table_1-Unnamed_22
Caption: gene set enrichment analysis (ssGSEA) algorithm (15). The reference pathway file is shown in **Table S1**  Click here for additional data file

Genes (17): ACADS, ALDH3A2, ALDH9A1, ELOVL7, FABP7, GNAI3, GPX6, HSD3B1, LEPR, LIPA, MBOAT1, NEU2, PLA2G1B, PLA2G2F, PLA2G4C, PLA2G5, TECR
Column: Table_1.xls-Table_1-Unnamed_23
Caption: gene set enrichment analysis (ssGSEA) algorithm (15). The reference pathway file is shown in **Table S1**  Click here for additional data file

Genes (16): ACADSB, ACSL1, AKR1B1, ALDH3A2, DGKA, ELOVL3, GNAS, HSD3B2, JMJD7-PLA2G4B, LIPC, NFKB1, PLA2G12A, PLA2G2A, PLA2G2D, PNLIP, SPTLC3
Column: Table_1.xls-Table_1-Unnamed_24
Caption: gene set enrichment analysis (ssGSEA) algorithm (15). The reference pathway file is shown in **Table S1**  Click here for additional data file

Genes (16): ACADVL, ACER3, ACSBG1, ACSL3, DGKB, FADS2, GGT1, HACD1, HSD11B1, INS, LPA, LPIN1, NFKBIA, PLA2G4A, PLA2G6, PNLIPRP1
Column: Table_1.xls-Table_1-Unnamed_25
Caption: gene set enrichment analysis (ssGSEA) algorithm (15). The reference pathway file is shown in **Table S1**  Click here for additional data file

Genes (15): ACAT1, ACSL4, ACSL6, AQP7, DGKG, GGT5, HSD11B2, LCLAT1, LPL, NFKBIB, PLA2G10, PLA2G5, PNLIPRP2, PPT2, SMPD3
Column: Table_1.xls-Table_1-Unnamed_26
Caption: gene set enrichment analysis (ssGSEA) algorithm (15). The reference pathway file is shown in **Table S1**  Click here for additional data file

Genes (15): ABCG5, ACAT2, ACSBG1, DGKH, GCDH, HPGDS, HSD17B1, INSR, LRP1, NFKBIE, PLA2G12B, PLD1, SMPD4, TECR, TKFC
Column: Table_1.xls-Table_1-Unnamed_27
Caption: gene set enrichment analysis (ssGSEA) algorithm (15). The reference pathway file is shown in **Table S1**  Click here for additional data file

Genes (14): ABCG8, ACSL6, ASAH2, CYP4A22, DGKQ, FADS1, GK, HSD17B3, IRS1, LRP2, NPY, PLA2G4C, PLA2G4D, PLD2
Column: Table_1.xls-Table_1-Unnamed_28
Caption: gene set enrichment analysis (ssGSEA) algorithm (15). The reference pathway file is shown in **Table S1**  Click here for additional data file

Genes (14): ACAA1, GK, GK2, GPX1, HACD4, HSD17B2, JMJD7-PLA2G4B, LIPE, LPCAT2, LRPAP1, PCK1, PHOSPHO1, PLA2G2F, SPHK2
Column: Table_1.xls-Table_1-Unnamed_29
Caption: gene set enrichment analysis (ssGSEA) algorithm (15). The reference pathway file is shown in **Table S1**  Click here for additional data file

Genes (13): ACOX1, CHPT1, GBA2, GK2, GLA, GPX2, HADHA, MOGAT2, NPC1, NPY, PCK2, PLPP4, STS
Column: Table_1.xls-Table_1-Unnamed_30
Caption: gene set enrichment analysis (ssGSEA) algorithm (15). The reference pathway file is shown in **Table S1**  Click here for additional data file

Genes (13): ADIPOR1, ANGPTL4, CERK, GPD1L, GPX3, HADHB, HSD17B12, MECR, MOGAT3, NPR1, PLA2G12A, PLA2G2F, SLC27A6
Column: Table_1.xls-Table_1-Unnamed_31
Caption: gene set enrichment analysis (ssGSEA) algorithm (15). The reference pathway file is shown in **Table S1**  Click here for additional data file

Genes (13): ACAA1, GPX5, HADH, HSD17B12, HSD17B7, LIPC, LPIN1, NPY1R, PLA2G10, PLTP, PRKAG2, SMPD1, UGT8
Column: Table_1.xls-Table_1-Unnamed_32
Caption: gene set enrichment analysis (ssGSEA) algorithm (15). The reference pathway file is shown in **Table S1**  Click here for additional data file

Genes (13): ABHD5, ACADL, ACSL5, ANGPTL8, GDPD3, GPX7, HACD3, HMGCS2, LPL, PLA2G12B, PLD3, SMPD2, UGT2B28
Column: Table_1.xls-Table_1-Unnamed_33
Caption: gene set enrichment analysis (ssGSEA) algorithm (15). The reference pathway file is shown in **Table S1**  Click here for additional data file

Genes (13): ACADL, ACADM, ACSL5, ALDH7A1, DGAT2, NCEH1, PDE3B, PLA2G15, PLA2G2E, PLA2G7, PRKAG3, UGCG, UGT1A10
Column: Table_1.xls-Table_1-Unnamed_34
Caption: gene set enrichment analysis (ssGSEA) algorithm (15). The reference pathway file is shown in **Table S1**  Click here for additional data file

Genes (13): ACADS, APOA1, ELOVL2, LIPF, LPCAT1, PIK3CA, PISD, PLA2G2C, PNLIP, POMC, SORT1, UGT1A8, UGT8
Column: Table_1.xls-Table_1-Unnamed_35
Caption: gene set enrichment analysis (ssGSEA) algorithm (15). The reference pathway file is shown in **Table S1**  Click here for additional data file

Genes (13): ABCG5, ACADSB, APOA2, CERS4, LCLAT1, LTA4H, OXSM, PIK3CB, PLA2G12A, PLPP1, PNLIPRP1, PPARA, UGT1A7
Column: Table_1.xls-Table_1-Unnamed_36
Caption: gene set enrichment analysis (ssGSEA) algorithm (15). The reference pathway file is shown in **Table S1**  Click here for additional data file

Genes (13): ABCG8, ACADM, ACADVL, CYP4F3, LPCAT4, PIK3CD, PLA2G6, PLPP2, PNLIPRP2, PPT1, PRKAA1, SGPP1, UGT1A6
Column: Table_1.xls-Table_1-Unnamed_37
Caption: gene set enrichment analysis (ssGSEA) algorithm (15). The reference pathway file is shown in **Table S1**  Click here for additional data file

Genes (13): ACAT1, AGPAT5, APOC3, DEGS1, LTC4S, PECR, PIK3R1, PLA2G10, PLA2G4F, PLPP3, PRKAA2, SOAT1, UGT1A5
Column: Table_1.xls-Table_1-Unnamed_38
Caption: gene set enrichment analysis (ssGSEA) algorithm (15). The reference pathway file is shown in **Table S1**  Click here for additional data file

Genes (13): ACAT2, AGK, DGAT1, ELOVL5, GPX8, ILK, PIK3R2, PLA2G12B, PLA2G2D, PLPP1, PRKAB1, STAR, UGT1A9
Column: Table_1.xls-Table_1-Unnamed_39
Caption: gene set enrichment analysis (ssGSEA) algorithm (15). The reference pathway file is shown in **Table S1**  Click here for additional data file

Genes (13): AGPAT3, AGPS, ALDH7A1, AQP7, CD36, GPD1, PLA2G3, PLIN1, PLPP2, PRKAB2, SCD, TSPO, UGT1A4
Column: Table_1.xls-Table_1-Unnamed_40
Caption: gene set enrichment analysis (ssGSEA) algorithm (15). The reference pathway file is shown in **Table S1**  Click here for additional data file

Genes (13): ACOX1, AGPAT4, ELOVL6, GPD2, PLA2G1B, PLPP3, PRKACA, PRKAG1, SCARB1, SELENOI, SLC27A1, UGT1A1, VDAC1
Column: Table_1.xls-Table_1-Unnamed_41
Caption: gene set enrichment analysis (ssGSEA) algorithm (15). The reference pathway file is shown in **Table S1**  Click here for additional data file

Genes (12): ACSL5, AKR1B10, LPL, PLA2G2A, PLA2G4C, PLA2G4D, PRKACB, PRKCQ, SCD5, SPHK1, UGT1A3, VDAC2
Column: Table_1.xls-Table_1-Unnamed_42
Caption: gene set enrichment analysis (ssGSEA) algorithm (15). The reference pathway file is shown in **Table S1**  Click here for additional data file

Genes (11): ACSBG2, MAPK8, ME1, PLA2G2E, PLA2G4A, PLPP1, PNPLA2, PRKACG, SGPL1, UGT2A2, VDAC3
Column: Table_1.xls-Table_1-Unnamed_43
Caption: gene set enrichment analysis (ssGSEA) algorithm (15). The reference pathway file is shown in **Table S1**  Click here for additional data file

Genes (11): ACOX3, CERS5, GPAM, MAPK9, MMP1, PLA2G5, PLPP2, PNPLA7, PRKG1, SOAT2, SRD5A1
Column: Table_1.xls-Table_1-Unnamed_44
Caption: gene set enrichment analysis (ssGSEA) algorithm (15). The reference pathway file is shown in **Table S1**  Click here for additional data file

Genes (11): ABCB11, B4GALT6, HACD1, LPIN3, MAPK10, PLA2G2C, PLIN5, PLPP3, PRKG2, PTGDS, SRD5A2
Column: Table_1.xls-Table_1-Unnamed_45
Caption: gene set enrichment analysis (ssGSEA) algorithm (15). The reference pathway file is shown in **Table S1**  Click here for additional data file

Genes (11): AKR1D1, GAL3ST1, JMJD7-PLA2G4B, LCAT, MOGAT2, OLR1, PNPLA2, PPT2, PTGIS, PTPN11, VAPB
Column: Table_1.xls-Table_1-Unnamed_46
Caption: gene set enrichment analysis (ssGSEA) algorithm (15). The reference pathway file is shown in **Table S1**  Click here for additional data file

Genes (11): ACHE, ACOX1, FADS2, G6PC2, GAL3ST1, PNPLA3, PTGER3, PTGS1, SPTLC2, SULT1E1, VAPA
Column: Table_1.xls-Table_1-Unnamed_47
Caption: gene set enrichment analysis (ssGSEA) algorithm (15). The reference pathway file is shown in **Table S1**  Click here for additional data file

Genes (9): LIPG, PCK1, PLA2G3, PLPP5, PTGS1, PTGS2, RELA, SULT2B1, TECR
Column: Table_1.xls-Table_1-Unnamed_48
Caption: gene set enrichment analysis (ssGSEA) algorithm (15). The reference pathway file is shown in **Table S1**  Click here for additional data file

Genes (8): CD36, DGAT2, PCK2, PCYT1A, PLA2G2F, PTGS2, RXRA, UGT2B4
Column: Table_1.xls-Table_1-Unnamed_49
Caption: gene set enrichment analysis (ssGSEA) algorithm (15). The reference pathway file is shown in **Table S1**  Click here for additional data file

Genes (8): ANGPTL4, GPAT3, PLA2G1B, RXRB, SCARB1, TBXAS1, TSHB, UGT2B7
Column: Table_1.xls-Table_1-Unnamed_50
Caption: gene set enrichment analysis (ssGSEA) algorithm (15). The reference pathway file is shown in **Table S1**  Click here for additional data file

Genes (7): LIPF, PDPK1, PLA2G2A, PTGES2, RXRG, TSHR, UGT2B10
Column: Table_1.xls-Table_1-Unnamed_51
Caption: gene set enrichment analysis (ssGSEA) algorithm (15). The reference pathway file is shown in **Table S1**  Click here for additional data file

Genes (7): ACSL5, DGKZ, IRS4, PLA2G12A, PLA2G4A, SLC2A1, UGT2B15
Column: Table_1.xls-Table_1-Unnamed_52
Caption: gene set enrichment analysis (ssGSEA) algorithm (15). The reference pathway file is shown in **Table S1**  Click here for additional data file

Genes (7): DGKE, PIK3R3, PLA2G5, PLA2G6, PLIN1, SLC2A4, UGT2B17
Column: Table_1.xls-Table_1-Unnamed_53
Caption: gene set enrichment analysis (ssGSEA) algorithm (15). The reference pathway file is shown in **Table S1**  Click here for additional data file

Genes (7): DGKD, HSD17B8, IRS2, PLA2G10, PLD1, PLTP, STAT3
Column: Table_1.xls-Table_1-Unnamed_54
Caption: gene set enrichment analysis (ssGSEA) algorithm (15). The reference pathway file is shown in **Table S1**  Click here for additional data file

Genes (6): PLA2G12B, PLD2, PLPP1, PPARA, SRD5A3, STK11
Column: Table_1.xls-Table_1-Unnamed_55
Caption: gene set enrichment analysis (ssGSEA) algorithm (15). The reference pathway file is shown in **Table S1**  Click here for additional data file

Genes (6): CRLS1, CYP4F2, PLPP2, PPARD, TNF, UGT2A3
Column: Table_1.xls-Table_1-Unnamed_56
Caption: gene set enrichment analysis (ssGSEA) algorithm (15). The reference pathway file is shown in **Table S1**  Click here for additional data file

Genes (6): HSD17B6, LPCAT2, PLA2G4C, PLPP3, PPARG, TNFRSF1A
Column: Table_1.xls-Table_1-Unnamed_57
Caption: gene set enrichment analysis (ssGSEA) algorithm (15). The reference pathway file is shown in **Table S1**  Click here for additional data file

Genes (5): AKR1C3, DGAT1, ETNK2, RXRA, TNFRSF1B
Column: Table_1.xls-Table_1-Unnamed_58
Caption: gene set enrichment analysis (ssGSEA) algorithm (15). The reference pathway file is shown in **Table S1**  Click here for additional data file

Genes (6): AGPAT5, CYP7B1, DGKI, JMJD7-PLA2G4B, RXRB, TRAF2
Column: Table_1.xls-Table_1-Unnamed_59
Caption: gene set enrichment analysis (ssGSEA) algorithm (15). The reference pathway file is shown in **Table S1**  Click here for additional data file

Genes (5): ADIPOR2, CBR1, ETNK1, LIPG, RXRG
Column: Table_1.xls-Table_1-Unnamed_60
Caption: gene set enrichment analysis (ssGSEA) algorithm (15). The reference pathway file is shown in **Table S1**  Click here for additional data file

Genes (5): ACSBG2, CBR3, GPCPD1, LPIN2, SCD
Column: Table_1.xls-Table_1-Unnamed_61
Caption: gene set enrichment analysis (ssGSEA) algorithm (15). The reference pathway file is shown in **Table S1**  Click here for additional data file

Paper: PMC9388792
